Paper: PMC4206221
Gene lists read by software from the paper's tables and supplementary files (Rummagene). Names were converted to human gene symbols, whatever the organism studied; row order is not kept.

Column: v1.xml-Table_2-Name
Genes (32): ANAPC1, ANAPC5, ANAPC7, BUB1B, BUB3, CBX5, CDC16, CDC23, CDC27, CDCA8, DSN1, INCENP, KIF2C, KNL1, MAD1L1, MAD2L1BP, NCAPD2, NSMCE4A, NUP133, NUP85, NUP98, PDS5A, PDS5B, RAD21, SMC1A, SMC3, SMC5, STAG2, TUBGCP6, UBR5, WAPL, ZWILCH
